Gene lists read by software from the paper's tables and supplementary files (Rummagene). Names were converted to human gene symbols, whatever the organism studied; row order is not kept.

Genes (9): GAPDH, IL6, MAPK1, MAPK14, MAPK8, MYD88, TJP1, TLR2, TLR4
Column: 41598_2023_Article_38577.pdf-1-Gene

Paper: PMC10349838
